Paper: PMC12648315
Gene lists read by software from the paper's tables and supplementary files (Rummagene). Names were converted to human gene symbols, whatever the organism studied; row order is not kept.

Column: au5c01013_si_001.pdf-10-B4
Genes (6): CD80 ENPP3 NDUFA2 NDUFA5 NDUFA6 NDUFB4
